Paper: PMC9486402
Source: Rummagene, which extracts columns of genes from supplementary tables. Genes are given as human symbols even where the study used another organism, and not in the table's order.

Column: DataSheet_1.docx-0-Gene
Caption: flow chart of the inclusion and exclusion criteria for patient data is presented in **Supplementary Figure 1**  Click here for additional data file
Genes (6): BIN2 ELANE GAPDH KRT14 SRCIN1 TM4SF1
